Paper: PMC7102674
Source: Rummagene, which extracts columns of genes from supplementary tables. Genes are given as human symbols even where the study used another organism, and not in the table's order.

Column: mmc6.doc-2-GENE_NAME
Caption: Supplementary materialSupplementary Table 1: The chromatography configuration and conditions of LC/MS/MS.Supplementary Table 2. List of primers used for quantitative real-time PCR analysis.Supplementary Table 3: List of differentially altered proteins in HEK 293 cells in response to CHIKV infection.Supplementary Table 4 : The molecular functions, molecular processes and sub-cellular localizations analysis in GORILLA (Gene Ontology enRIchment anaLysis and visuaLization tool).Supplementary Table 5: Results of STRING analysis at 0.4 level confidence settings indicating p-values.Supplementary Fig.1 GO Enrichment of differentially expressed proteins after CHIKV infection
Genes (248): ABCE1, ABCF1, ABHD10, ACAA2, ACLY, ACO1, ACP1, ACTN1, ACTN4, ADH5, ADSS2, AHCY, AKAP12, ANP32A, ANXA5, APEX1, API5, ARHGDIA, ARPC3, ATP5F1C, BANF1, BASP1, BCKDHB, BLMH, BOLA2, BUB3, CAND1, CAP1, CAPZA2, CARM1, CBR1, CBX1, CCT7, CDC37, CDC42, CFL1, CFL2, CKAP4, COPB2, COPS4, CORO1C, COTL1, CSTB, CTSD, DARS2, DBN1, DCTPP1, DDX1, DDX17, DDX5, DKC1, DLAT, DLST, DNAJC8, ECI2, EEF1B2, EEF1D, EEF1G, EIF1AX, EIF2S2, EIF2S3, EIF3D, EIF3G, EIF4B, EIF4EBP1, ENO1, ENY2, ESD, EWSR1, EXOSC9, EZR, FABP5, FAF2, FARSA, FARSB, FKBP1A, FKBP4, FTSJ3, FUBP1, FUS, FXN, GCSH, GDI2, GLOD4, GMPS, GPD2, GSTO1, GSTP1, H1-10, HACL1, HDGF, HINT1, HMGB2, HMGB3, HNRNPA1, HNRNPAB, HNRNPC, HNRNPD, HNRNPDL, HNRNPL, HNRNPR, HPRT1, HSD17B4, HSPA4L, IDH1, ILF2, KHDRBS1, KHSRP, LDHA, LDHB, LMAN2, LONP1, LSM4, LTA4H, MAP4, MARCKS, MDC1, METAP2, MRPL39, MRPL4, MRPS35, MSN, MTDH, MTHFD1, MTHFD1L, NAA15, NADK2, NAP1L4, NARS1, NDUFAB1, NDUFS5, NLE1, NME1, NME2, NPC2, NSFL1C, NUCKS1, NUCLEOLIN, NUDC, NUP37, OLA1, OSBP, PA2G4, PABPC1, PABPN1, PDCD5, PDCD6IP, PEBP1, PFAS, PFDN4, PFN1, PGD, PGLS, PGM1, PKM, PLOD3, PPA1, PPA2, PPIA, PRDX2, PRDX6, PRMT1, PRMT5, PRPF4, PRPS1, PSAP, PSMA4, PSMA5, PSMA6, PSMA7, PSMB5, PSMB6, PSMB7, PSMD12, PSMD4, PSMD7, PSME3, PTPA, PUF60, PYGL, RACK1, RBM25, RBMX, RCC2, RDX, RNH1, RPL13A, RPL15, RPL26, RPS11, RPS14, RPS20, RPS26, RPS28, RPS8, RPSA, RUVBL1, SCP2, SDHA, SERBP1, SET, SF1, SFPQ, SLC25A1, SLC25A13, SND1, SNRNP70, SNRPD1, SORD, SPAG9, SRP54, SRRM1, SRSF1, SRSF2, SRSF3, SRSF6, SRSF7, SRSF9, STIP1, STMN1, STRAP, SYNCRIP, TAGLN2, TALDO1, TARS1, TBCA, TCOF1, TCP1, TIMM8A, TKT, TPI1, TPM3, TPT1, TUBA1B, TUBA1C, TUBB2B, TUBB4B, TUFM, U2AF2, UBE2L3, UBE2M, UBE2V1, UQCRB, USP7, VARS1, WARS1, WDR36, YWHAZ
